Paper: PMC4691244
Gene lists read by software from the paper's tables and supplementary files (Rummagene). Names were converted to human gene symbols, whatever the organism studied; row order is not kept.

Column: mmc2.xlsx-Sheet1-Flag-DGCR8
Caption: were exclusive to DGCR8 purification (Figures 1A and S1B; for a complete list, see **Table S1**)  Table S1. Identification of Factors Interacting with DGCR8 and Drosha by Mass Spectrometry Analyses, Related to Figure 1
Genes (115): CLASP2, UBC, H3-5, DDX20, NIFK, HNRNPR, ZC3HAV1, PARP1, CCT4, RBM28, NPM1, SRP9, NUCLEOLIN, HNRNPUL1, SRPK1, XRCC6, RBM39, H1-10, EXOSC6, DROSHA, RAB7A, MTHFD1, EXOSC4, IGF2BP3, RAB35, NMNAT1, SRP68, SRP72, LYAR, CDC5L, RIOX2, H1-2, EXOSC2, DDX21, SNRPA, TRIM28, HNRNPU, IRS4, RFC2, EXOSC10, RSBN1L, RBMX, UPF3B, C1orf35, STAU1, TRMT1L, GTF3C3, GTPBP4, RAVER1, DIMT1, MATR3, CCT2, BRIX1, EIF2S3, YBX1, IGF2BP1, DHX30, CMSS1, SF3B1, EXOSC9, EIF6, RUVBL2, DGCR8, TCP1, ALYREF, PKM, KPNB1, RUVBL1, EIF2S1, EXOSC3, H2BC12, H2BC11, LUC7L, RPF2, SDAD1, SERBP1, GNL3, DNAJB1, SRP14, DDX5, NOP2, CHLSN, CLINT1, GRWD1, MORC2, ILF2, PHF6, FBL, DDX17, XPO1, SRSF6, DARS1, CCT6A, DHX15, SMC3, PURA, SSB, PRPF19, IRF2BP1, ACTB, XRN2, ILF3, TUBB4A, DNAJA1, RSL1D1, YBX3, TARDBP, EBNA1BP2, DHX9, PRPF6, RBM34, MYBBP1A, FMR1, RANGAP1, EFTUD2

Column: mmc2.xlsx-Sheet1-Flag-Drosha
Genes (79): KRT5, LUC7L2, RBM14, RUVBL2, DGCR8, RBM17, RUVBL1, PRDX1, CSNK2A1, HNRNPD, SF3B3, PTBP1, THOC2, CCT2, EIF3B, HNRNPUL1, HNRNPU, NUCLEOLIN, EFTUD2, TARDBP, KRT6A, DDX17, SF3B1, HNRNPL, SFPQ, TUBB2B, SRSF6, MATR3, RBMX, TCP1, YBX1, HNRNPF, CCT6A, DSP, SF3A1, IGF2BP3, DNAJB1, RBM25, HNRNPA1, PRPS2, RAB10, KRT74, KPNB1, PPP2R1A, SRPK1, PABPC4, DDX41, YWHAZ, RBM4, KRT16, KRT2, IRS4, PRPF31, YTHDF2, PRPF19, DNAJA1, YBX3, HNRNPA2B1, FMR1, GEMIN7, SNRPA, KHSRP, DDX5, KRT14, XRCC6, FUS, TUBA1A, TUBB4A, SYNCRIP, DDX3Y, RTRAF, TRIM27, SERBP1, FLG2, ELAVL1, DROSHA, DHX15, ALMS1, EIF3L

Column: mmc2.xlsx-Sheet1-T7-DGCR8
Genes (229): CHD4, SSB, NIFK, GNL3L, UTP14A, RRS1, NOM1, CHLSN, SRPK2, ACSL4, PES1, RBM28, PRP4K, ZNF768, KRR1, GRN, DDX27, DDX10, DDX31, CMAS, BOP1, NOP2, AATF, POLRMT, LLPH, BRIX1, NOL6, MACROH2A1, RPP30, PDCD11, TSR1, NSA2, NKRF, RSBN1L, MTREX, CEBPZ, RAB11A, GTF3C1, URB2, GNL3, EXOSC1, ALYREF, LARP1, WDR12, TENT4B, TCOF1, SAMD4B, POP1, RCL1, EXOSC9, PEX10, WDR3, EXOSC2, RRP15, EPB41L5, IGF2BP3, SRSF2, PUM3, RIF1, RRP8, PPAN, MRPS18B, RIOX2, NOC2L, ABCF1, NSUN2, SF3A3, DAP3, PYCR1, DDX51, SDAD1, GAR1, GATAD2A, SLIT2, RRP1, SURF6, DDX54, SF3B4, NOP16, SRSF5, FXR2, DROSHA, MYBBP1A, SYNCRIP, TBL3, H1-10, LYAR, TRIP12, EBNA1BP2, NKAPL, RRP1B, NOP53, MRPL11, TRMT1L, DDX21, ILF3, MRTO4, EXOSC5, SRSF6, SLFN11, ADD1, HERC5, DKC1, DGCR8, NAT10, ATP1B3, YBX3, U2AF2, DDX24, C11orf98, C1orf35, FBLL1, FTSJ3, TRIP11, RSL1D1, ZNF326, IGF2BP1, RBM34, DDX41, DUSP11, NOC3L, PRPF4, H1-2, HNRNPA2B1, POLR1B, PWP1, RBM26, EXOSC3, C8orf33, STRBP, DDX47, YBX1, RRP12, SERBP1, G3BP1, H2BC11, MOV10, GPATCH4, NOP56, GTPBP10, TFB1M, SRP9, NOL11, AFG2A, PAK1IP1, TUBB2B, EXOSC8, CMSS1, PWP2, KPNA6, CPVL, SRSF1, MRPS23, RBMX2, COX5A, SCAF4, STAU1, SPOUT1, SON, H3-5, GRWD1, DHX37, RPF1, HEATR1, UPF3B, POLR2E, DDX18, EXOSC6, NUCLEOLIN, NPM1, URB1, UTP3, NOP14, SRP72, LUC7L, MRPS22, HNRNPA1, UTP20, DHX30, RPF2, MAGED1, SNRPA, IMP4, GEMIN4, FYTTD1, ACOT9, KARS1, EIF2S3, DDX52, MPHOSPH6, NVL, DDX55, RRP7A, TEX10, EXOSC10, NIP7, MRPS17, GNL2, CHTOP, RPA2, G3BP2, POLR1A, DDX56, SEC61A1, SRP14, CCDC137, SRSF11, UTP18, PBRM1, MRPS27, BMS1, MAK16, DDX50, PURA, RRP9, DIMT1, NOP9, MRPS9, EXOSC7, EXOSC4, EIF6, MSI2, GTF3C2, SRPK1, GTPBP4, MAGED2, CDC5L, XRN2, ZFR

Column: mmc2.xlsx-Sheet1-Intersections
Genes (10): YBX3, DROSHA, SERBP1, NUCLEOLIN, SNRPA, SRSF6, IGF2BP3, SRPK1, YBX1, DGCR8

Column: mmc2.xlsx-Sheet1-Unnamed_5
Genes (49): MYBBP1A, GNL3, EBNA1BP2, EXOSC10, SSB, EXOSC2, NIFK, XRN2, RSL1D1, H3-5, EIF6, IGF2BP1, EIF2S3, GTPBP4, DDX21, RBM34, ALYREF, LUC7L, NPM1, RBM28, LYAR, CDC5L, EXOSC4, SDAD1, H1-10, RPF2, DHX30, SRP9, EXOSC6, H2BC11, H1-2, SRP14, RSBN1L, EXOSC9, CHLSN, CMSS1, STAU1, DIMT1, ILF3, C1orf35, EXOSC3, PURA, UPF3B, SRP72, RIOX2, BRIX1, NOP2, GRWD1, TRMT1L

Column: mmc2.xlsx-Sheet1-Unnamed_6
Genes (23): TARDBP, DNAJA1, DHX15, CCT6A, CCT2, HNRNPU, TUBB4A, KPNB1, TCP1, PRPF19, HNRNPUL1, MATR3, RUVBL1, EFTUD2, FMR1, DDX17, XRCC6, RBMX, IRS4, SF3B1, DDX5, DNAJB1, RUVBL2

Column: mmc2.xlsx-Sheet1-Unnamed_7
Genes (5): HNRNPA1, HNRNPA2B1, SYNCRIP, DDX41, TUBB2B

Column: mmc2.xlsx-Sheet1-Unnamed_9
Genes (33): RAB35, CCT4, RAVER1, TRIM28, CLASP2, RANGAP1, RFC2, RAB7A, SMC3, NMNAT1, PRPF6, RBM39, ACTB, HNRNPR, XPO1, MTHFD1, H2BC12, DDX20, PARP1, GTF3C3, IRF2BP1, ILF2, ZC3HAV1, PHF6, SRP68, DHX9, PKM, EIF2S1, UBC, DARS1, FBL, CLINT1, MORC2

Column: mmc2.xlsx-Sheet1-Unnamed_10
Genes (164): STRBP, PEX10, POLR1B, SURF6, RPP30, ATP1B3, DUSP11, U2AF2, TEX10, TSR1, CHD4, PES1, RRP7A, NIP7, IMP4, GRN, PWP2, DDX24, SEC61A1, MRPS17, DDX56, C8orf33, PAK1IP1, MAGED2, RCL1, TENT4B, PWP1, TBL3, SRSF1, POP1, LLPH, DHX37, ACSL4, CPVL, EXOSC5, NOL6, SF3A3, TRIP11, GNL2, MRPS18B, RRP12, WDR3, MAGED1, KPNA6, EXOSC1, MTREX, MOV10, MRPS23, RBMX2, SRSF5, SF3B4, MRPS22, URB2, FTSJ3, DDX27, RPF1, DKC1, DAP3, NOM1, URB1, DDX47, HEATR1, MRPS9, NKRF, COX5A, EXOSC8, TFB1M, SON, SLIT2, C11orf98, NOP16, MPHOSPH6, DDX54, NSA2, BMS1, POLRMT, PRPF4, ACOT9, NSUN2, NOP9, DDX10, NKAPL, UTP14A, MRTO4, NOC3L, G3BP2, GNL3L, PPAN, EXOSC7, BOP1, TCOF1, TRIP12, CMAS, PUM3, POLR1A, NOP14, SRSF2, PRP4K, EPB41L5, RRP8, CCDC137, NOC2L, MACROH2A1, AATF, ZFR, RPA2, SRPK2, DDX52, ZNF768, POLR2E, GPATCH4, SCAF4, CHTOP, DDX55, NVL, G3BP1, GAR1, RRP9, NOP53, RAB11A, GTF3C1, ZNF326, HERC5, NOP56, AFG2A, RRP15, CEBPZ, SLFN11, KARS1, LARP1, GTPBP10, NAT10, PBRM1, DDX51, KRR1, UTP3, MAK16, ABCF1, RRP1B, PYCR1, FXR2, GEMIN4, NOL11, MSI2, SAMD4B, FYTTD1, SPOUT1, RBM26, RRS1, DDX50, ADD1, UTP18, SRSF11, DDX31, UTP20, WDR12, DDX18, PDCD11, FBLL1, MRPL11, GTF3C2, RIF1, MRPS27, GATAD2A

Column: mmc2.xlsx-Sheet1-Unnamed_11
Genes (41): RBM17, TRIM27, DDX3Y, HNRNPL, ELAVL1, DSP, RBM14, FUS, FLG2, SF3B3, PABPC4, ALMS1, RTRAF, YTHDF2, RAB10, TUBA1A, RBM25, GEMIN7, KRT5, EIF3L, THOC2, KRT16, KRT74, CSNK2A1, YWHAZ, KRT6A, KHSRP, PRPS2, SFPQ, RBM4, PRDX1, PPP2R1A, EIF3B, KRT14, LUC7L2, KRT2, PTBP1, HNRNPF, PRPF31, SF3A1, HNRNPD
